Paper: PMC9399465
Source: Rummagene, which extracts columns of genes from supplementary tables. Genes are given as human symbols even where the study used another organism, and not in the table's order.

Column: fphar-13-934396.nxml--Related_genes
Caption: immune microenvironment, cell cycle progression, and apoptosis. Detailed information is provided in Table 4, **Table 5**  Functional characterization of miRNAs in cell migration and metastasis of melanomamiR-532-5p/E-cadherinTIMP3PDCD4miR-23aPTENGPC6TXNIP
Genes (14): SIRT1, PTPN11, VEGFA, TPX2, FOXG1, MMP13, ACVR1, PDPK1, LIMK1, CD44, FAM114A2, STAT3, KPNA4, EGFR

Column: fphar-13-934396.nxml--miRNAs
Genes (5): TXNIP, GPC6, PTEN, TIMP3, PDCD4
